Paper: PMC2922412
Source: Rummagene, which extracts columns of genes from supplementary tables. Genes are given as human symbols even where the study used another organism, and not in the table's order.

Column: v1.xml-Table_1A-ID
Genes (21): MEIS1, ADRA2C, EYA4, PRRX1, DHFR, SPRY1, ADRA1D, ABAT, KDR, FGFR4, ALK, FGFR2, CXCR4, EYA2, IGF1R, MET, MEOX1, ADRA2A, MYOD1, MYCN, MEOX2

Column: v1.xml-Table_1B-Fold_Induciton_by
Genes (8): MYCN, PRRX1, MET, IGF1R, MEOX1, ALK, MEOX2, FGFR4
